Paper: PMC11882776 (part 14 of 14)
Source: Rummagene, which extracts columns of genes from supplementary tables. Genes are given as human symbols even where the study used another organism, and not in the table's order.

Column: 41598_2025_89760_MOESM4_ESM.xlsx-pDC-gene
Genes (2289): IRF2BP2 PTRHD1 RABGGTB CSF2RA HVCN1 ZDHHC16 SETBP1 OAZ1 CCS ABL2 PSD4 TSPYL2 SMIM3 DNAJB1 PPIF RDH14 SLCO3A1 BLK DAPP1 SNX29 GRK3 AZIN2 CORO1C PPP1R3B LSR SEL1L3 SMPD3 DDAH2 FLNB ARMC10 ZDHHC14 LDHB DNAJC25 MOB1A CSTB CMIP PLP2 PGM3 DNAJC10 ITPKC GZMB GLRX NXT2 ANTXR2 TSPO EIF4G2 LRRC36 PXK ST3GAL4 KCNK6 CORO7 SGSM3 INTS15 LSM1 TCL1A NKG7 TOP1 RGS12 AREG TTC7A DDB1 ECHDC1 ARF1 PDE4B TTLL3 TLR1 SCRN1 PIK3CA FCHO1 CCDC50 SLC33A1 ITM2B VAT1 STK39 UBAC1 CHRAC1 MTMR1 HCCS LCK SLC60A2 CD24 ARHGAP35 PUS7 OTULINL QKI SMARCA4 CALM2 ZNF224 LGALS9 TIMM13 LLGL1 MGME1 TTYH2 PISD IFNAR1 SETX CCDC159 EFHC1 ZMYM3 RPN1 MMP14 PRKACB UVRAG PDXK ARHGAP18 XYLT1 PITPNM1 PSMD9 ST6GALNAC4 TRMO TACC1 SLAMF6 AAAS MYEF2 CD74 SNAP29 GOSR2 SLC67A2 KDM5D GTF2B UBE2E1 SEMA4B AP1S3 UCKL1 HIF1A IL16 ETS2 STK11IP SH3KBP1 LAPTM4B MARCHF9 PHF19 KPTN CDV3 DTNBP1 PPP1R12B SEPTIN11 TRAPPC12 WWC3 SEC16A CREM SEMA3F NIN SLC35D2 DHRS3 SLC12A7 ENTPD1 RFXAP CD55 SLC4A3 ELMO1 TBC1D14 SH3BP4 CHCHD2 TNFRSF10B IFITM3 MDN1 ZDHHC8 RAP2A MED13L IFI44L BCL2L13 ZDHHC17 CORO1A TNFRSF25 CD83 DDX17 PIGS ZC3HAV1 IQSEC2 KIF13A CAT DVL3 SELENOH ARPIN ZMIZ2 SF3B5 TLR7 ZMYM4 TAPBPL LZTFL1 ALS2CL ZNF337 CTSZ SELPLG SHTN1 DDB2 GRB2 CTSC NOTCH1 RNF11 OTUD4 DAZAP2 KRT15 SLC12A4 OCIAD1 TMED7 ADA2 XAF1 ACTN1 SH3YL1 ERO1A GSE1 TM9SF3 SGSH TUBGCP3 DNM2 IKZF1 EIF1AY SENP3 STK24 BET1 NPC1 TMBIM6 ZNF672 DSN1 PLEK ZNF70 TSPAN13 ATP6V0A2 ETNK1 SEL1L CLIC3 PARP10 SLC12A3 TES TSPAN17 EPHX1 CD63 DTX4 TMEM106C PMVK FGL2 LTV1 R3HDM1 SLC6A6 JAZF1 TIAM1 SH2B3 COL7A1 LSM8 OSTC ADCY7 PRMT9 RNASEH2B VPS13C ARID1B UBL7 COMMD6 MAN1A1 CCNB1IP1 OPN3 NCK2 SLC1A5 UCK2 SCARB2 PPCDC SNRPB2 CGAS MS4A6A TARBP1 OFD1 TIMP1 CYB561A3 SLC2A6 PDXP BCLAF3 CHPF CUEDC1 APEX1 SDR39U1 CHPF2 NRP2 IER5 SPINT1 GPC1 SHB DDOST TAOK3 MAP3K13 PLA2G15 TERF1 TCIRG1 CTTNBP2NL HMGN3 AQP3 POFUT4 EMB DGKE TUFT1 MANF CSNK1G2 TPM2 DLGAP4 ZNF490 GLCE MGAT4A ARHGAP24 TMEM268 MARCHF2 FBXO6 PDLIM5 PDE8A ALDH5A1 SEMA7A MZB1 AEBP1 SRD5A1 SCRIB HK2 PALD1 ACAD11 EVI2B CDCA7L PLEKHG5 GALNT2 IQGAP2 TGIF1 COPG1 PDLIM7 ACAA1 MYD88 CC2D1A CMKLR1 STAM2 CDKN2A RNF122 NCSTN THBD OXR1 VASH2 TBX19 PLXDC2 ORMDL1 STAP1 TNRC6B NRDC MUC1 GORASP2 SSH3 WDR45B LAMP5 LIMK1 PPM1K PIP5K1A VDAC3 SEC24C LIG1 ESD CD37 TGFBR1 PTEN ATP8A1 SNX18 VPS36 SYNGR2 CDC42SE2 SREBF1 BMF CCL5 KRT6A SOCS6 ATG101 SMIM14 TMX3 IL3RA AKIRIN2 FZR1 C11orf58 CRYZ CLSTN1 SQSTM1 CMTR2 PPP1R14B DTNB GLIPR1 FBXO34 ARID5A CD109 LY9 SIGLEC5 COL24A1 EGFR FMN1 HIPK2 AHCY RACK1 ARPC1B COBLL1 CRTC2 CADM4 TMEM138 HPS4 OPTN MAFF BYSL ARRDC2 PLXNA1 ERRFI1 FNBP4 ID1 LILRB1 PPCS PTTG1IP TIA1 DBI PCED1B PIK3IP1 PARP12 PTPN2 TRMT2A EEIG1 AGO2 KMO SCARB1 UTRN TRDMT1 STAT2 MAT2B WHRN MTMR14 TMEM39A GBGT1 SLC39A10 RDH13 AGTRAP TACSTD2 LMNA ZNF146 LIG4 GNA13 SDE2 CABIN1 IL10RB PPP1R10 DNASE1L3 OARD1 HPS5 MED14 MYDGF CEBPB ARMC5 SEPTIN9 GIMAP4 FLCN CIITA PIK3R5 CIB2 SHD KRT16 FBRSL1 YPEL1 FES AMZ2 STOM CHSY1 TRIM14 TLR6 SLA2 MTHFD1L REV1 ITM2C LPGAT1 HIVEP3 CROCC CCDC138 ZNF266 CSRP1 LPAR6 KRT13 NFIL3 OXA1L SLC16A3 PCCB SELL MAST3 MXI1 TFEC SLU7 NRBP2 CDC42EP3 BASP1 FBXW11 IGF2R TENT4A TMEM258 ERF WNT10A NDUFAF8 TGFBR2 CRTAP TDRD3 CDC42SE1 SLC25A45 TTC39C PDK1 NUP160 ATN1 DDX21 AGER HAUS5 TMEM179B INTS6 GATAD2B UBE2G2 NAGK PLD3 GLS DUSP2 NUP62 SPHK1 MTSS1 EWSR1 MSL2 GYS1 PLEKHA1 PLAGL1 NRP1 CBLN3 CCDC186 MAPK6 PSAP KIF22 P2RY6 MYMX RNF213 PLAC8 DUSP5 PNRC1 GGNBP2 RBM38 ITGB1 CNP USP9Y ANKRD12 KSR1 MX2 EAF2 ARCN1 WNK1 TMEM50A DUSP23 FADS2 KLF16 CD53 JAML SYK SLC35H1 CASP10 SLC6A8 BST2 GNA15 BLNK MAP2K1 QDPR TBK1 CAPN15 MED12L ABCG1 CCDC69 SOD2 MAP3K2 DPYD ATP6V0B HDAC7 CAPN2 SERPINB5 PARVB ZNF154 APLP2 VIPR2 ASPNAT TMEM14A PTGFRN ADA DCLK2 CBFA2T3 RASD1 BAZ2B PEBP1 APP AHNAK DENND5B PLAAT4 SRC SYNGAP1 BKGD ATP6V1A AAK1 TNFSF13B NSMAF SLC37A1 BIN2 SUMF2 TMCO1 AP1M1 SEC23A RELT HSPA1A PLCXD2 KCTD19 LDLRAD4 STX11 ENPP2 MBD6 GAS6 ADPGK RAB31 LMAN1 RUFY3 CYLD MPEG1 ITGA3 ZNF385A C1orf21 MAP1LC3B RHOB NPC2 KLF5 SLC44A2 CLUH SYTL1 KIF1C FRAT2 ITGAL RASSF5 TIMM10B DUSP3 ZER1 ATXN7L1 AP1S2 SFI1 CREG1 CBX6 CLEC7A CD68 SNX16 ADGRG1 SLC25A46 ENO1 RAB11FIP2 RMDN1 SNX3 IL2RB MX1 RHOQ ABHD10 CCDC183 ZBTB38 TIMM10 ATOSA CD180 LNPEP CD300A HERC5 ERAP1 SFT2D2 MGAT2 MTDH LYSMD2 AGRN FANCI ATP13A1 KLF13 PYGB TNS4 ZNF22 MGST3 SASH3 ZBTB10 USF1 ELK3 LMAN2 C3orf38 SLC25A30 PIM2 BCL11A DTWD1 SMU1 GPATCH11 FASTKD1 FAM221B RASA2 PACS1 SRPRB TRAF3 TRIM38 IFNGR1 LTB TMEM230 RRAGC SCT LGALS3BP HSPA5 TASP1 DOCK5 ZNF589 DUSP4 AP3B1 SLC38A1 UTP3 SAMHD1 EMP1 NCOA4 NUP210 USF2 TRPM2 CXXC5 CHCHD7 MCL1 RIPOR2 BAIAP2L1 SCAMP2 SEC11C UBE2E2 EFNA1 AKAP13 BCKDK CYBA SEPTIN1 SPOCK2 MYL12A ARL6IP1 TLN1 RALGPS1 JKAMP TGOLN2 OS9 CLEC4C CA2 CYB561D2 PDHB NFE2L1 SEC62 P2RX1 LRP8 SH2D3C SLC25A20 EIF1 DGKH SULF2 GABARAP PDIA3 GNAQ SLC15A2 ARHGEF12 NFKB1 RAC2 ALOX5AP CLIP1 ATP5F1E SELENOW UFL1 GGA2 KLF11 IFI27 ITPR1 PYCARD NME4 PDCD6 CHD2 NIPA2 CIB1 CAPG N4BP2 FIG4 DTD1 EIF2AK4 HYOU1 THOC7 C6orf132 MYO1C TRIT1 FHIP2B TBC1D10C AHR DNAJA1 ERCC6L2 CLDND1 ZNF175 BCL2L2 KDM5A ABLIM1 FARP2 ARL11 IQCE PLOD1 TMEM208 ARHGAP5 CEPT1 LAMP2 ITGB4 IL32 EEF1G TTLL12 ALDH2 TOR1AIP1 CFAP410 ATAD2B KCNC3 ADAM19 SLC9D1 FSCN1 CD4 ARPC4 BCL6 ME2 ITCH PGLS SRRT GEMIN7 ZFP36 SERTAD2 CLCN5 TMBIM1 CD9 SMARCB1 DCPS CYRIB AFF1 MYC FLNA SIGIRR MAF TMEM134 GPCPD1 TNFRSF10A NFAT5 PRKD1 SURF1 FLT3 OXNAD1 MT2A TMED9 FAM174C YEATS2 CRYBG1 PKP1 SAP130 CYSTM1 CLPTM1 DHTKD1 PHF1 TTC39A HSDL2 TRABD RUNX1 HOMER3 MSN DMXL2 WDFY4 SLC7A5 ATIC MEF2C SKI PER3 XRN1 PIGX NDE1 ATP6V0E1 SHOC2 DSC2 HHEX UNC119 PAK2 MYO1E CEP128 POLB RP2 MXD1 SPP1 GAB1 TENT2 POLR2B SEPTIN6 GDPD5 ZNF296 GALNT3 PPP4R3B DHX58 SDK2 SLAIN1 GNG7 CHD9 LCP2 NUS1 OAS3 PECAM1 MBD2 NOTCH2 FAM53C HRH2 DDR1 IDH3A SP3 UXT PIM1 C11orf24 TUBA4A TMX1 IL20RB ATP2B1 PTPRO VPS37B TNFSF9 HSPA13 MT-ND2 GBP2 EDEM1 KCNK10 MLKL PPARD LPIN1 TRAPPC9 TLR9 GPR65 BCL2L1 TCF19 NHP2 BCL2 PKM KLHDC4 WASHC4 TTC24 ATG16L2 FANCA SSR1 MAPRE2 LAT BRF1 MAGED1 TAPBP COX14 DVL1 LRRK1 MTCL2 ATXN1 LCP1 LIME1 CTBS POLR3C GPSM3 RRBP1 CTNS NUPR1 MTCH1 SLC43A3 VCL ABHD6 GAB3 MAP2K6 NAA40 GBP4 PLCB3 PHEX ELMO2 AGAP3 TMED10 FUCA2 IKZF3 RNF8 ADM TRAF4 EEF1B2 SDC4 ARHGAP27 PAM CD2 PTPN1 BAG3 ARHGAP17 PELI1 PCF11 PMM1 RNF149 MRTFA OXCT1 SLC38A10 IKBKE COMT NBL1 IGFLR1 RPP21 CD2AP PSENEN CYRIA PHLDA1 EXOC6B ITGB5 SERP1 JAG1 LIMA1 UCP2 PLEKHG3 CHAF1A NDFIP2 MAP4K1 DERL3 PDK2 TSPAN3 COPB1 PRDM1 KAZN RRP1 ALDH3A2 OGT TMEM176B RABAC1 MGST1 PIGT BTG2 RABGAP1L DAP LYN MAPK13 DNAJB11 LY96 TMEM263 CD7 ATAD1 BID SIRAL1 JUNB GTF3A CD38 IL7R CARD11 ELP3 ALOX5 CKS2 LAIR1 FAM110A MTHFD1 PNMA1 ALG5 GLG1 SS18L1 SLC35F3 SLC1A4 SUSD1 PHACTR2 PATZ1 PRMT2IP POR NR4A3 NAB1 PIGF CHAMP1 ITGAV C6orf62 PRKCH RMC1 SH3GLB1 APRT GBP1 AKIRIN1 C1GALT1C1 SLC75A1 CD99 DPP4 NAV1 H1-5 SLC7A11 SBNO2 DMWD IRAG2 ADD3 LAMA5 EPC1 SERINC5 MTMR10 SESN2 MSRB3 POLK TOP2B S100A2 DDX5 AVEN PAPSS1 PTTG1 SENP6 SDHAF3 NR3C1 MDM4 REPIN1 CDC14A PTPRS ENPP4 SLC25A28 CHST11 SLC7A6 TSPAN14 DDX60L MYO15B ANKS1A SLA BICDL1 RIGI SKAP1 MED13 RGCC CEMIP2 ZBTB18 AKR7A2 RRP7A DSTN ANKRD11 RELL1 CD58 ECI2 CIAO2A CYFIP1 TRAM1 SGSM2 PHACTR1 PDIA4 CARMIL2 NAPA ZSCAN16 RAB24 FASN DRAM2 SNRNP25 CDK9 B4GALT1 GPRIN3 EVL PTGDS ACCS NME8 PDE4D COMMD5 SAP30 POC5 JCHAIN S100A11 ERCC1 HS3ST3B1 KRT17 EGR1 PXN ANXA2 MYB CSF2RB TAS2R14 B4GALT5 SYS1 XPNPEP1 TOGARAM1 TMC6 HINT2 TMEM140 PTPN12 SLC23A2 ERLEC1 UFM1 GTF2A2 KCNK17 MARCHF1 SMIM30 AGPS ZNF736 GRAMD4 P2RX4 NFATC2IP MACF1 MAF1 COX7A2L ATP2A3 DENND3 NIBAN3 BSPRY RASGRP2 FMNL3 NSMCE3 AFF3 KLHL6 IRAK4 AGPAT1 ARHGEF7 DOCK2 TIFAB DNHD1 DGKZ TBC1D13 IQSEC1 TMED4 SPATA20 NUDT1 BCL7A ZFP36L2 LSM10 ISCA2 WDR41 BLTP3B SNX20 INPP5D CAMKK2 TTC17 ARID5B IER5L HIGD1A MT1X PLA2G4B HEATR5B VRK2 ADPRH YBX3 CLSTN3 SFMBT2 SCAMP5 TMEM168 PERP UBE2J1 SLC38A5 ZNRF1 CDYL TMUB2 HES4 SCAF11 PIP4K2C TMEM167A NPHP3 ENDOG SMIM5 UCHL3 NDRG1 TXNDC5 TCF4 ADAM15 LPCAT1 CAST IRF2BPL CYP2U1 BEX4 TMEM128 PDCD4 TP53I11 MARCKS ZNF644 RTF2 ADD1 ARFGEF2 CNTRL FAM43A PRKCB ZMYM2 ARHGEF10L EIF4A3 MAPKAPK3 CTNNBIP1 TLR10 TMEM63B MCM4 SLC16A1 SLC39A6 DNAJC3 TMEM109 COLGALT1 NUDT22 RASGRP1 TGFBI CLDN7 SIVA1 EIF4ENIF1 CCND3 NCKAP5L RUBCNL GTPBP1 LAMTOR1 COBL CUX1 CLN3 SCYL3 CTNNBL1 EEF2K POMP INPP5B DRC8 RNF126 CCDC102B PTPRE TRIM8 SKAP2 NDUFA7 COMTD1 MICAL1 INPP4A SLFN11 NIPA1 PIEZO1 NUDT17 RILPL2 ILRUN UTY SKIL SLC30A5 ENOSF1 MILR1 MCC TMT1A FXYD3 HINT1 GPX7 MALT1 ITM2A TMEM170B VAV1 MYO6 TOR3A LAMB3 SNX19 RIOX2 PPM1J FUT7 USP36 PIGK HERPUD1 CNPY3 RAB34 ITGA6 MICAL3 IER3 SYNRG PHF11 UGCG PGAP3 TRIM5 JMJD1C ADCK2 SSR2 CD300LB SPMIP4 SHMT1 RHCG TTC3 KRT8 IFI6 RNF6 LANCL1 SELENOP SCAMP4 CHMP5 CD151 JUN MLF2 MFSD12 FOXO1 MINK1 PLCG2 NUDT16 DUSP22 SNCA PRXL2A GTF2E2 FAABTP SELENOF NAB2 CNOT8 PACS2 ARL4C GSN SEC23B EPHA2 LHFPL2 TMCO4 ATP13A2 MRC2 MDK SLC9A7 MAPKAPK2 ARRDC5 AUTS2 LPXN CKAP4 VPS45 SOCS1 HNRNPLL TRAPPC8 NDUFV2 CENPM GIMAP7 NBEAL2 TREML2 TAF10 EPPK1 PCCA ABRACL KCNA5 USP18 PHC3 EPAS1 NECTIN4 NRROS RUNX2 NUDT14 CDKN2B NCLN RASGEF1B DUSP1 DUSP16 TMEM106A CASK IFI16 EID1 VMP1 TRAPPC6B RNF144B ZNF641 PLK3 ACTR2 PBX2 MIF4GD CDC42BPB SLC46A3 ARK2N KYNU LDLRAP1 PCMTD1 PLXNA3 CD96 CDC42EP1 TMED3 ILF3 NUCB2 EGLN1 UBA5 TEP1 SLC38A2 APBB1IP SLC35E1 CHST15 RGS19 PLEC CKLF SACK1H SIDT1 KIF5B MEX3C TAP1 TCP11L1 CYB5B FEZ2 ALCAM NFIC C1orf162 LTK HGS HK1 PLXNB2 RNF5 NLRP1 HSPA6 DOCK9 ZAP70 EIF2A DAAM1 ARID3B TNK2 SEMA4C IRF7 STAMBPL1 CPT1A RAB11FIP1 IL1RN GNPTAB ZEB2 UPF2 PIK3AP1 MFHAS1 N4BP2L1 GANC TNFRSF21 UBN2 TMEM131L PSMA4 TRIB2 GIPC1 TP53I13 TRAP1 HMOX1 CANX SYNE3 CD6 MPIG6B SLC41A2 BTBD6 SLC20A2 LAP3 SFT2D1 MGST2 SPCS3 XBP1 NOPCHAP1 NDUFB8 HEMK1 MLEC ZNF655 GIT2 ITPR3 DLG5 ZNF83 ENTPD4 P2RY14 SUPT5H PARP11 ACTG1 PPP6C TMED5 STAT1 ID3 NADK CD81 ARHGAP15 NECTIN2 SELENOS NUSAP1 FCGRT TTC21B SOCS5 SGK1 FBXW5 EXOC4 ABI3 PRKCD FERMT3 MED26 AFDN S100A16 TNIK FAT2 SLC20A1 DBNL DOCK10 PTPN6 CTSS CENPW EIF1B GAPT SERPINF1 DCAF16 GALNT7 MT-ND5 STT3B RASAL3 APOL6 COMMD10 GADD45A UPP1 S100PBP CDKN2D KPNA5 ABCC5 PPM1G P2RY11 ST14 RIN3 RNASEK BCL11B KCNN4 MAT2A NCOR2 PLD2 ITPRIPL2 ARID3A GRSF1 MAST4 BTK SRPK1 CYFIP2 ARHGAP9 SRP72 ACADM DNAJC1 CLDN1 NREP RHBDD1 ASAP1 C17orf113 SIRPB1 ZDHHC2 PBX3 LRRC8D TC2N TMEM63A TRAF5 HES1 SUCLG2 SLC23A1 RFLNB SPATS2 C1QBP P4HA2 GNS PACSIN1 POLM BNIP2 GLT8D1 MOB1B ARMCX3 S100A13 CFAP119 DOK2 CHST12 PDCD2L SCFD1 STT3A SORT1 NAA25 CERS6 TRIM44 RNASE6 ZNF362 CXCR3 PCM1 NDUFAF3 FBRS DCAF12 PTS TNFAIP2 SLC2A11 CTSL UBE2D2 FRYL ZFYVE26 CCDC88A INTS10 SWAP70 OTULIN MPV17 GBP5 SLC32A1 CD36 LRRC25 CPNE3 RFFL DENND2D ACOT9 ABI2 FGD4 DHRS7 NFKBID SNX5 IL18R1 ARHGAP4 SMC6 S100A10 ZNF671 CYYR1 FIP1L1 PIP4P1 ITPR2 DENND4B ITGA2 LIPA MAN2B1 GLT1D1 SNX9 ITGA4 SMIM19 RBX1 SH3PXD2B AMIGO2 UBE2W PIGG GOLIM4 SERPINB13 TMEM260 RNF187 HM13 DCK APPL1 SPNS3 EHF IAH1 C1GALT1 ERO1B RPN2 C6orf120 TASOR2 PLEKHO1 HPS3 SLC66A2 CNN3 CCNI EFCAB14 H2BC21 LAD1 MIS18BP1 HSPG2 STRADA ARFGAP3 TPD52 ELL HSF1 MYBL2 RHBDF2 WDFY2 CNOT12 CDK2AP2 ELF3 DNAJB9 SERINC3 RAB4B GMPPB RNF168 ERN1 PRKCA CLN8 BAHCC1 PAFAH2 SPINT2 CYTH4 C12orf57 CSAD DNAJA4 MFF TRNT1 WIPF2 NFX1 RHOF S100A14 IFIH1 SDC1 TEX2 LDLR LSS EVI2A SLC25A37 TM9SF2 CCR2 ZNF652 MICALL2 KIAA1958 CALM3 SERPINB9 CELSR1 KDM4B TBL1XR1 SH3TC1 ZFAT PSMA2 TNFSF13 GPR137B XIAP VEZF1 TMEM248 EXOC6 CMPK2 PIK3CG ADK ABCA2 MYCBP CDC16 ZMYM6 AMPD2 PSMA3 FZD3 ELF2 ARSB PPP1R16B SLC12A2 KAT2B ZDHHC4 EOLA1 ADGRG5 DSP RAP1GDS1 KIAA0513 SMS YPEL5 RGS18 NUDCD1 PLEKHO2 SEPTIN8 COXFA4 YTHDF2 DGKA MAP2K3 MTPN SERPINH1 ZNF587B UBE2L6 TASL BIRC6 WWOX ZNRF2 UBA52 TSPAN31 ODC1 IL2RG TRIM22 CD44 ARRDC3 APOL1 DUSP10 LRIG1 PSMB10 LSP1 IREB2 FAAH PSTPIP1 CUL4B TBC1D4 DAB2 ABHD15 RIMS3 HSPB1 DMXL1 CD276 LRRC26 FGD2 SLX4IP PTBP3 IRF9 NDUFC2 PHYKPL PPP3R1 PMEPA1 TBC1D32 PEA15 TRIM29 FCHO2 PTPRF MAFB PRMT7 COPE CYBB OAS1 RASSF2 HDAC4 GNB1 EIF2AK2 MNAT1 PI4K2A PLEKHA2 GHRL MAN2A2 KRT14 PLXNA4 HSP90B1 PFKFB2 PCNX1 MLLT6 ATP10A ZNF532 SUB1 TMEM175 RMDN3 PSME1 SRP19 ACTR10 SCD RC3H2 ANXA1 CLASP2 NDUFA9 FAR1 PITPNC1 NHSL3 NT5C2 C12orf75 RAB27A LILRA5 MAPK3 JADE2 CREB3L2 NECTIN1 LGMN TOX4 RRM1 GAB2 MEF2D MAPK1IP1L CTTN PAXX ST3GAL2 ATF5 RFX5 ARHGAP26 HSH2D ACP2 PPP1R13L EMC7 FAM168A FHIP1A DHCR24 MFN1 SACM1L H1-4 CPED1 CMTM3 TMEM59 RIN2 UGGT1 BACC1 TMEM184B GAK KDM6B SPIB HHAT TRAFD1 PARVG SSR4 ATP5F1B SND1 HELZ2 NHLRC3 SPN ABCE1 IVD HS3ST1 SPIDR SREBF2 L3MBTL3 RGS2 CLCC1 MIDN KIAA1217 NT5C3A TXNL4A IFIT2 B2M MAP3K6 THEMIS2 UBB SLC15A4 PGD DDX18 UNC93B1 WDR81 PI4K2B MOV10 ENTPD7 ARAP1 GCA ATP1B1 HMGB2 NCKAP1L LMBRD1 PLAAT3 MKI67 MDFIC SFN FCHSD2 S100A8 AGPAT5 STRBP SORBS3 TYROBP STX16 GLO1 GRN TMEM38B CISH ENO2 CNDP2 LRRC8A TCF3 SVIL USP15 RUFY4 SMOC1 ADAR TFCP2L1 TMEM243 COMMD3 DNAJC4 CTNNA1 EIF4E3 NPTN PTCRA MAD2L2 PSMB8 RBM3 ACSL3 ARID2 APOE TBC1D9 RAP1GAP2 DPPA4 MTUS1 ETV6 CUX2 IFI35 CRK PPP6R1 USP24 ITPKB SPART GPNMB CTDP1 TMEM8B SNTB2 MXD4 KLF10 SAMD9L CHMP4B INAVA LDAH SNRPN SPTAN1 CYSLTR1 TMEM141 UBE2E3 PATJ CD164 CDC40 SELENON PCNX4 NT5DC2 WLS RNF138 RIOK2 ULK1 PPARA MAL2 SAP30BP MCM2 XXYLT1 SPCS1 APOL3 MAGT1 TPP1 GNB4 TMED2 VEGFA AKAP9 SEC61A2 KRT19 CCPG1 PSMG2 SMAD7 GUCY1A1 MT-ND6 UBR2 SLITRK5 KCTD5 ANXA11 AFTPH GRAMD1B TAMALIN DDIT3 CCDC88B PACC1 ETS1 CDCP1 CHML OXSM TNFRSF17 PIK3R2 ERP29 EIF2S3 BNIP3L HDAC9 CERK PAG1 DENND5A USO1 MYO1D GPM6B RAB13 NUP42 SEC61A1 ASIP SLC25A32 DAB2IP PRKD2 COG3 PAIP1 DPYSL2 INAFM2 MAP1A ECHDC2 SLC29A1 IFI44 PDPK1 SP110 DROSHA SCN9A SFXN1 EPHB1 CTSO ZBTB33 LILRA4 CEBPD PAN3 AKNA NIBAN2 DSG3 PLXNB1 PPIB GTF2A1 PLSCR3 LDB1 SH3BGRL TBC1D8 CXCR4 TMIGD2 SYNE2 EMP2 CLIP4 MEGF6 LRP1 TATDN3 PDE7A MREG GPR183 ADI1 RNF130 CSTA FOS CBX4 TYMS ITGA5 H2AJ TIMM8B RIPOR1 QSOX1 IPPK PPDPF COX19 IRF6 STX7 CNOT11 SEC63 TULP4 COTL1 TRRAP TIMELESS MAP3K14 NDST1 ZFYVE21 IER2 NCAPH2 LIMD1 RUSC1 USP11 MYCL SEC61G FYTTD1 LZTS2 SNX10 DHX34 LEMD3 UBE2V1 AIF1 ERGIC2 RUBCN MFSD2A KDM3B GPI GFOD1 IGFBP4 VOPP1 ALG2 TET2 RELB SMDT1 VEGFB IL10RA CD3D BLTP2 LILRB4 RNASET2 DSC3 PAPLN ELMOD2 FNDC3B NCKAP1 ABCA7 PIK3CD MAP3K8 PPFIBP1 TIMP2 HNRNPA2B1 SUN1 MAP4K4 E2F5 JUP RERE SEC31A TUT4 CD47 DIPK2A EIF3L SEC13 TAF7 EHD4 TMEM129 RECQL5 SERINC2 SLC2A3 MROH1 BTAF1 MTMR3 FUOM EZH2 TP63 CDC123 HSPA1B RORA MIA3 SRPRA NMT1 JTB FAT1 RNF166 ZNF791 FAM13A MIDEAS ARHGAP31 PLSCR1 M6PR IRF8 SERPINB6 OAS2 SP140 TMA7 PCNX2 IRF4 SAP18 SAMSN1 FOXP1 ZNF800 IFNLR1 RAB8A PRDX2 CEP170B ZNF282 ITGAX IFNAR2 SUN2 ABCC1 RILP SLAMF7 ZBTB7B NGLY1 IVNS1ABP CST7 SKIC3 SLC35B1 PROC SEC61B SSR3 LIMK2 PTP4A3 ITK ARPC3 HSD17B4 SNX17 SGMS1 SPTBN1 ACSF3 HNRNPL RXRA MCOLN2 PROSER1 PI4KA NAGA JAK2 ATG4C MAN2A1 VAMP8 ADAM8 LBH TANC2 LAPTM5 DACH1 SEPHS1 FHL3 CDC25B CD14 PLD4 DYRK1B MCTS1 PTPRK KLHL21 NDST2 RALGDS ETV3 PGGT1B ZFP36L1 RRM2B RGS13 PPP1R9B PLCG1 LGALS3 TGIF2

Column: 41598_2025_89760_MOESM4_ESM.xlsx-Mast-gene
Genes (1516): CHST12 SFI1 PRKCB NUMA1 DGKA TMPO PLXNB2 CD40 CNOT12 TSEN54 TMEM106A NKD1 IGF2R SELENOK LYL1 GSTP1 IFITM2 PITPNM1 KIF1B RHBDF2 PRCP NUP210 HERC3 EXOSC9 CCNC CD276 TSPYL2 MTHFD1L HAAO NET1 TUBA1C LIG1 EVL PLEC SEMA3F CYBB CAPG TCF4 KCNE3 P2RY14 DTX3L ALDH3B1 CHKA HS3ST1 FBXL6 ARPC1A C1QB NCKAP5L TBC1D9B SMS IRS2 PMP22 SLIRP NRBF2 UNC5B NCKAP1L MCM4 CSF2RB PLPP1 AHDC1 LMO4 NFKBID DSG3 SAMSN1 DCBLD2 ABCB8 SNAP23 ADCY7 PGBD5 DTNB STXBP5 ASXL1 IL13RA1 TNFAIP3 CTNNA1 ACKR2 PLA2G4B CD6 ATP6V1B2 KLRG1 AGTRAP MDK INPP5F DHRS3 VWA5A GFOD1 MTUS1 SMARCA4 ARHGAP18 ANKRD9 STAB1 SH2B3 FKBP5 ASAH1 NEDD4L LAX1 UBA7 CD44 KIAA1549 BNC2 NIBAN2 SLC11A2 NCKIPSD PLEKHA1 IL9R MRC2 COMTD1 RNF103 NECTIN1 SLC15A4 HOXB4 CTSA MAPRE3 LBR ATP8B4 HDHD5 ELF3 STX3 ABCC1 SEC22C ZNRF1 SEMA4B ID3 FBXW2 RAB3D CAMK1 NCF4 TPM2 POLD4 INTS11 SNRPA STX12 LONRF1 CLEC7A DEK REPS1 HRAS SPTAN1 MT-ND6 RAB11FIP1 BET1L SLC39A11 ERG CALB2 PTPRE KLC2 ITPRIPL2 CSTF3 CD300LF TBC1D8 APOBR ZNF48 FBLN2 TANC1 TUBA4A SFXN3 GAB3 TRERF1 TSR1 PCGF3 MGST2 PLD2 PIK3C2B HOXB2 NAPRT VAT1 DVL1 NDEL1 IVNS1ABP ABI1 CPM CLDN1 CADPS S100A8 HES4 SNX30 NDFIP2 NDUFV2 PLEKHA2 GPR35 STK17A SLK RAPGEF6 NOL4L DSP ID2 DLG4 CLEC2D SAP30L RIN3 METTL21A FERMT2 IL21R PER1 FKBP15 S100A4 TTLL12 HYI LPAR2 ADGRE2 MPZL1 METRNL INTS10 MCTP2 KRT16 MCUR1 TXNDC17 TAP2 TGFBI SDC1 MAF EMP1 TPSD1 TTLL7 MXI1 RAB32 HSP90AA1 TRIO ARAP2 KCNAB2 RIOK1 HELLS SNX29 PTPN6 EPSTI1 PLK3 MAD2L2 CBFA2T3 FCER1A LRIG1 ARRDC3 FAIM EMILIN2 ZC3H12D RAB44 AGPS MID1IP1 CLUH SLC26A2 IER5L CASP7 TRIM22 IGFBP4 LMNA IRF8 PADI2 HAVCR2 WHRN SELENOP GLG1 TLN1 RELL1 ZC3H12A TES LPCAT2 SDCBP PLAUR ADCY3 ANXA2 LRMDA DNAJA3 SIGLEC8 SIGLEC10 ALOX5AP ACTG1 ARPIN KIAA1217 SLC39A1 DCK ZNF362 PRNP GBP2 UNC13D LGALS3BP PFKFB3 NXF1 CSTA TLDC2 ESYT1 ALS2CL PLAGL1 DDI2 NIBAN1 CNN3 VEGFA CEMIP2 ITM2B ZSCAN18 TANK DIP2C PRDM1 DDX31 RHOBTB3 TBL1XR1 BCL6 HNRNPA2B1 KRT6A MATK RIOX2 CIRBP SKI SLC2A4RG CIITA BUB3 GIT1 CDC42EP1 BLVRB PLAT MAST4 CD33 ELOVL7 FOXK1 ABLIM1 SFN YWHAB CCDC88C BTK ZBTB7B TNS4 GNL3 PSMB1 ING5 CSNK1E FBXW11 MAPK13 CAPN2 CHST2 PARVB PPA2 MYO1E SRGN CD14 FKBP11 TMEM154 TTC39C PSIP1 MEF2A GBGT1 MCM2 UNC93B1 CDC50A ASIC3 TMEM273 CPEB4 CD82 DDX46 MTCL2 ARRB1 STX6 MKI67 NHSL3 CHST11 JAML DNAJB2 MAOB PNISR ARHGAP15 NIPA2 SYTL1 TOPBP1 AHR IMPA2 DOCK2 SLC18A2 SBNO2 ZAP70 CTPS1 UPP1 JAG1 KRAS TANGO2 ZEB2 LTA4H NCOA3 ZNF217 PMAIP1 ANXA1 TUBGCP2 FAM53C DNMT1 CLIP4 ZNF331 IQCN S100A9 DENND1B ACOT11 PKP1 LEO1 PTGS1 SEMA7A MAP7D1 JAK1 EMID1 CFLAR MYADM LBH IL32 INPPL1 HSD17B4 TBC1D9 SAMD4A TCOF1 LRCH4 KRT8 APOL2 ITM2A SRPK1 SERPINB8 SELL LTC4S LIF RAB31 AFF2 ARHGAP1 CDC25B OCIAD2 TRO MAL2 MSRA INTS7 WLS GMPR NLRC5 BHLHE40 MCUB RGS2 DAPP1 SLC7A5 SNAP47 RAPGEF2 JPT2 KRT17 JAZF1 DDIT3 RAB27B RASA3 DRAP1 LAMP2 CTTNBP2 C6orf132 TRIOBP NUSAP1 FADS1 ADA2 FOSB GAS6 ADGRG1 FHOD1 CD55 HS6ST1 MAP3K6 RGS13 LAT GLA PDE3A DOCK1 IDH3G TMEM63B MARCHF3 MLPH ITGB3 PARVG INF2 ANKRD28 CYTH1 TSC22D2 HSPH1 SNRNP40 MTMR1 CAVIN1 DOCK9 MDFIC ZNF706 TNS1 CCDC50 SRM P2RX1 TPRKB TNIK ERO1A TMEM44 C16orf54 SEPTIN2 COL18A1 MPP1 PLXDC2 NDRG1 BCR ABHD2 SLC49A3 ELOC MIMS1 TIPARP OSBPL8 GIMAP7 CHD7 NMT2 SGPL1 ZFP36 LAT2 RHOH ARHGEF12 NAA50 HM13 CD74 RERE NECTIN4 TMEM59 SVIL HNRNPLL PPP2R3B PI4K2B CLDND1 MUC1 RENBP ST7 TENT5A ZNF618 AKIRIN2 S100A2 TMEM65 IL5RA ASPH ADAM12 LIME1 TSC22D1 NOTCH3 UCK2 CD24 CSRNP2 TAL1 RGS1 CRLF2 CAMKK1 NBL1 HDAC4 COL9A2 FOSL2 ETS1 NCK2 APP HEG1 IL7R TC2N EMP2 PGPEP1 LCK DDIT4 RBM15 MILR1 BRF1 TP53INP2 ANXA11 CYFIP2 STXBP6 P4HA2 MARCKSL1 CD22 DENND4C PIK3R6 TM6SF1 SMG9 DOK3 SLC9A1 EHBP1L1 MYO18A BMP2K KIF1C ZBTB4 TXNDC5 CLK1 SEMA4D DENND11 OAS3 PLSCR1 PPP1R10 SGMS1 ACTN1 RASSF5 CCL5 FOS JUN BEX4 NELFCD CTNNBL1 FABP5 CREM MLLT1 IVD UBL3 TRPV2 AHNAK MXD1 ARPC2 CIMAP1B PAK1 AREG SLC38A1 SAP25 SMYD2 NDUFB9 NCOA4 HPS5 KCNH2 RTCB CTSC OSER1 GGA2 EPPK1 FCMR ANAPC15 FGD4 SLAMF6 WASHC4 INPP5A UBA6 MAP2K3 GALC LFNG NUPR1 ST3GAL4 FAM162A IL2RB SIKE1 PIK3R5 JAKMIP2 ITGA2B GPR141 GMPS MFSD12 SH3PXD2B NFATC1 KDM7A ALDH1A1 OTUD1 EFNA1 PLCG2 ZFP36L1 ATF6 GPR153 IER2 C5orf24 DEPTOR ISCU EXTL3 HAUS4 MFSD6L GSE1 MAP3K13 DPY19L1 PPP1R15A WBP1L MIDEAS MEPCE PTMS GALNT6 CLIP2 TMEM131L SP1 ADGRE5 STK39 ANTXR2 DSC2 GATAD1 PAM CYTIP GFI1 PRP4K MADD PEA15 MAML3 NDUFB5 TRIP6 RHOG HDC TMEM243 TNFRSF10B HEXIM1 NCOR2 FADS2 IFI16 CASK TPD52 FANCA REEP3 KLHDC7B RNF144A SWAP70 GCN1 NBEAL2 KIFC2 EEF2K PDHB ITGAM CD9 SMYD3 ALDH9A1 MCM5 GLIPR1 RAB12 ITGB4 TMC8 ADAM15 CDCP1 ATP2A3 RASGRP4 ATP2B1 NPLOC4 GBP4 RHEX TIMP1 JUND ZBTB47 CENPW NRROS VIM SP140 SH3BP5 SHTN1 OAZ2 CXCR4 PECAM1 TRAF7 SSRP1 SIRAL2 KLHL5 KLF4 ACSL4 ADAMTS7 LIMA1 LRRC40 ADAM10 DLC1 ARHGEF6 EHD1 PSMB8 CLEC2B NADK PTAFR PRDX2 WDR43 RNF149 EDEM2 F11R ABCC4 ADGRL1 C17orf107 GPR65 EPHX1 RANGAP1 TRIM26 ACSL1 AAGAB SCPEP1 RHCG PTPRF LMNB1 MAPK12 CTSG LTBR OAF KIF13B S100A10 TRAF3 SEL1L3 HSPA1B POLE LGALS8 ZNF704 GHDC CYTH3 LPAR5 TBXAS1 ST8SIA6 ELOVL5 PPM1H SIGLEC6 UBE2E2 HINT1 KRT1 ATG9A ARHGAP25 EIF4EBP1 BTG2 TMCO1 CNDP2 GRK2 PRELID2 FTH1 GFRA3 LINS1 NTRK1 IFI30 NFE2L3 ERRFI1 CPT1B S100A13 ENTPD1 VAV1 ATP5F1E NFX1 PPP1R13L HIPK2 MYC PDE4B GPC1 LRRC8C FAM110A SACK1H MARCHF8 ACVR1B CREB3L2 EGR1 ENTPD6 IL20RB APOL3 PLCB2 CRYBG1 JARID2 SLC7A1 SCD ACER3 SMC1A SPPL2A FAS PSMB6 MYO19 NCAPG2 SLC2A1 LYSMD2 EIF4G1 ADCYAP1 ZNF609 NEU1 PAQR5 TPP1 LAIR1 TPSG1 AGAP1 COLGALT1 MCM6 KCTD3 APOL1 SPOCK2 NAA10 CYB5D1 USP11 IL18 ARAP1 PLXNB1 HEBP2 YBX3 ELMO1 GUK1 PATJ TTC7A ITGAX LTB ADM RSAD2 LPXN SUSD1 SERINC3 RAP2B EIF4E3 MMP14 MEIS2 TMEM255B DOCK11 NTNG2 ZBED5 PDCD10 TMEM88 DACH1 CDC42EP3 CBLB KIF13A CSTB LRP1 EHF CD200R1 ZMYND8 CYFIP1 SLC16A1 TYMS ZBTB16 LASP1 MBD2 ITGB5 TIE1 HPS3 ADAM19 CTSZ TK2 EEFSEC FHL3 ATXN1 LMNB2 ZNF254 EFHC2 ARL4C GRAP2 ZNF532 ABI3 MACROH2A1 MAFB FCGRT NPEPPS ITGA9 FBXO21 S100A14 POLD2 RASSF2 RGS10 SERPING1 HSPG2 SLC4A8 ITGA6 SLC20A1 LRCH1 GATA1 MPRIP NBAS STK38 GPNMB ZNF101 GLUL CLCN3 CD83 FAT2 RNF213 CDKN2A N4BP1 PUS7 EPB41 MTMR12 ADSS2 ZBTB20 OSBPL3 CDK15 GAS7 GPRIN3 FAR2 IKZF1 MARCKS PHF20L1 SCO2 SP3 PSMB9 FLOT1 TBC1D14 ERF FOXP1 COL7A1 IFI27 SQSTM1 TIMP3 CENPM BCL9L CD96 TAP1 ADAM9 KRT13 CAVIN2 KIAA0930 THBD TRIM24 ARHGEF7 EPHA2 CEBPD ADORA1 TAMALIN SRRT SGSH IDH2 DEXI RBM47 PRPF39 PALM2AKAP2 MYO9B HIVEP2 PTPRK MTCL1 CD3D PDLIM7 RGS16 ATP6V0A2 RESF1 PEX13 HPGD NRP1 NLRP1 RNF126 PROM1 LZTS2 SNX20 EMP3 PPP1R16B RAP1GAP2 TDRD3 EXOSC7 TLE5 STOM TMEM123 EGR3 CCDC71L SLC2A6 LAPTM4A LRBA CNOT6 PTGFRN IL33R CSF1 HIVEP3 VPS37B PKIG AUTS2 NUP155 FXYD5 ARHGAP17 OAS2 CSRNP1 S100A16 CLSTN1 GALNT3 JOSD1 ADRB2 DUSP16 PCTP EZR NDUFS2 HLTF CD69 TESPA1 NT5DC2 VOPP1 FCER1G UBTD2 TNFRSF1A CTTN XPR1 NAA20 STAP1 C1orf162 TESC GABPB2 QSOX1 NDUFA3 PHF5A OGFRL1 ZFAND2A PTGS2 PRMT2IP RRP1 CHSY1 CST3 B4GALT5 MDM2 EMB TNFRSF1B CELF2 LRRC8A CERS5 SLC43A3 GM2A TANC2 DAPK1 BIN1 KCTD15 ANAPC7 FAM3C ELF1 MYOF ARHGEF40 RSRP1 IPPK ZCCHC9 DLG5 AP3S2 FXYD3 TFRC DUSP7 SERPINB5 MYBBP1A TNFRSF25 BAIAP2L1 RNF144B LYN MYB ZDHHC18 SLC6A8 CD2 GYPC SPIRE1 USP1 ZNF292 FANCI ZYX C21orf91 SIGLEC14 CPPED1 NFATC3 TEC FMNL3 FLI1 GIMAP4 KYNU EFR3A VDAC2 CCDC92 NEK6 TSPAN14 SKIL KDM6B SLC2A3 CMPK2 DSC3 ELL2 DAAM1 ZBTB48 PTPRJ MYO1C CMTM3 SOCS1 PARP14 ANKRD27 NCBP2AS2 DNMT3A EPAS1 HELB CYP7B1 CPA3 KIT PRKCA NSMCE1 PPFIBP1 PLOD1 IL10RA HUS1 HSP90AB1 OBSCN FLNA STK38L SUMO3 CPNE3 ADAM17 SLC44A1 BICDL1 GCSAML INAVA CD84 ARID5B GBP5 ADARB1 ARHGEF10L TPCN1 BICD1 TACSTD2 NDST2 GNB4 PBX3 TSPAN32 NEDD9 ETS2 ARHGEF2 CKAP4 RASGRP1 SH3TC1 LPAR6 ICMT PBX1 SQOR ALCAM TNFSF10 PRKAR1A OXCT1 ST3GAL6 UHMK1 ISG20 RASGEF1B NFKBIZ RAC2 SORBS1 SLC12A9 ZSWIM6 UBE2Z SLC10A7 FBRS KCNQ1 GPD1L SVBP CLDN7 DNPH1 POLD1 ALOX5 HMGXB4 NDUFS6 NUDT14 TFCP2L1 FER HPGDS TP63 SLC25A37 RIN2 SLC7A6 CDC42BPB BLOC1S1 CD7 SLC20A2 TUFM EGFR DUSP10 SORBS3 PFN1 KIF2A WDFY1 ITPR3 NRP2 CLNK SLC45A3 SPECC1 PSTPIP2 KLF5 TNFAIP2 TRIB1 ZBTB32 TMX2 FAH ECPAS GATA2 PTPRS PTPN7 PRAG1 EPS8L2 TTC7B TMEM220 TFEB MIDN TRPC4AP PRG2 GBP1 MS4A2 PPP1R9B ASRGL1 RAD1 MAP4 PLEKHO1 TIMP2 LSP1 RARA SYNE2 EVPL COX6A1 TIPE1 PLEKHG5 RAB37 ENPP3 IL18R1 FGD2 WSCD2 BLCAP CLU PRKCH FRY SPATA20 KLHL6 CTNNBIP1 SYTL3 POLR1D ASCC3 PDE4A SCARB2 RORA CYTH4 LAP3 PREX1 PWWP3A NFIL3 DARS1 ERGIC2 NFKBIA SLC27A3 ANKRD13A UGCG CELSR1 HS3ST3B1 MAPK6 ATP2B4 SYTL2 KHDC4 SERBP1 ATP5MF TTYH2 GALNS ITM2C ITPKC FES KRT14 DGKH RBPJ DUSP1 MBOAT7 SERTAD1 RGCC PROCR DOCK5 TMEM63A XRN1 PRKACB SNX6 PCNX2 ENO1 TRIM14 DRAM2 MTCH1 SMAD7 PTGER4 PERP BAIAP2 MITF LLGL1 AKAP12 SNTB2 TNFRSF9 GNPTAB MANBA TASOR2 IRF6 HSD17B12 CTSH TCF19 MGAT3 TRIB2 MCMBP IDS TRIP10 UBB AP1S3 SYAP1 PDP1 SLC24A3 NT5C2 FOXO1 MLX RNF19A LAPTM5 ATG16L2 SAMHD1 ADPRS NR4A3 MX1 ZNF385A CEP120 C3AR1 GPR34 SLC12A8 AEN PSTPIP1 IQGAP2 MAPK1 TSC22D3 SAMD8 ALS2 CDKN1B PSMG3 UBE2G1 HOMER3 ARHGDIB TACC1 LAD1 EGLN3 PLEKHJ1 GCLC ZNF521 DDR1 PLIN2 ST3GAL3 EML4 CCDC88B CCDC88A AKAP13 UBA52 CHAF1A BEGAIN NCK1 IFITM10 RFT1 WWC3 TTC39B FAM78A COL13A1 TIAL1 CDIP1 RET ADPRH GNAQ LY6E MALSU1 GADD45B SOX13 TMBIM6 TULP4 FCHO2 CD37 SNX9 ASAP1 CERS6 ELOA BACE2 CNRIP1 STXBP2 MT1X PGAP3 PTGES2 TNK2 CCSER2 CYC1 PDK1 B3GNT2 HDAC6 ID1 EPB41L1 TMSB10 SOD2 FAM3A PAG1 PLCG1 ITPR1 NUDT5 DHRS7 TYMP TRIM29 DDAH2 CEBPG PPP2R5C AFDN ARPC5L MGST3 LPP NR4A1 LCP2 CLEC12A JUNB PLXNA1 ZNF175 TRNAU1AP BCL11B RGS19 LAMB3 NSUN2 PLXNC1 PFDN2 CKLF OSM AGAP3 KRT5 SKAP1 ITGB2 SDC4 BACH1 UQCR10 PYM1 SIL1 PPA1 HAPLN3 RABGAP1L SERINC5 CTSW TP53 PRKD3 YWHAH MYO15B PPP4R1 SBF1 RNF187 BAZ1A OXNAD1 LGMN KRT15 GTF2E2 KLF12 KCTD12 PAXX RAB10 SFXN1 ABHD17B PARP8 EIF3A CD3E SLC16A3 CERS4 IFRD2 SEC11C AKAP5 ENGASE OBSL1 PARP4 DUSP6 CD300A ADAMTS10 ABCA1 ITGB1 MAML1 CD63 C1QA RNF130 PCNA ZNF106 RHBDD2 CA2 HOMER2 CTSD SLC4A2 AAK1 OAS1 NR4A2
